Source: Rummagene, which extracts columns of genes from supplementary tables. Genes are given as human symbols even where the study used another organism, and not in the table's order.

Genes (10): GZMB CD4 CD8A ENTPD1 CD19 FOXP3 CD14 CCR7 CD38 CD28
Column: jitc-2022-004803.nxml--Target
Caption: cell suspensions from human tumors and peripheral blood were stained with antibodies listed in **table 1**  Flow cytometry antibodiesCD3CD4CD28CD39CD38CD8HLA-DRPD-1CD45RACD25CCR7CD19CD14TbetFOXP3Ki67GZMB

Paper: PMC9310235
